Gene lists read by software from the paper's tables and supplementary files (Rummagene). Names were converted to human gene symbols, whatever the organism studied; row order is not kept.

Genes (18): GALNT1 GALNT10 GALNT11 GALNT12 GALNT13 GALNT14 GALNT15 GALNT16 GALNT17 GALNT18 GALNT2 GALNT3 GALNT4 GALNT5 GALNT6 GALNT7 GALNT8 GALNT9
Column: 11658_2022_378_MOESM1_ESM.doc-2-GALNTs
Caption: A549 and H**1**  Additional file 1: Table S1. The sequences of miRNAs, siRNAs, and shRNAs. Table S2. Primer sequences used for RT-qPCR. Table S3. Transcriptional expression patterns of the GALNT family members in different lung cancer datasets (Oncomine database). Table S4. Univariate and multivariate Cox regression analysis in the TCGA-LUAD cohort. Table S5. Univariate and multivariate Cox regression analysis in the TCGA-LUSC cohort. Figure S1. The relationship between GALNT2 expression and overall survival in NSCLC. The data was retrieved from the Kaplan–Meier plotter database. Figure S2. The expression of GALNT2 was detected by RT-qPCR. *P < 0.05; **P < 0.01

Paper: PMC9440866
